Paper: PMC6912265
Gene lists read by software from the paper's tables and supplementary files (Rummagene). Names were converted to human gene symbols, whatever the organism studied; row order is not kept.

Column: cells-08-01324.nxml--PRRs
Genes (10): ABCD1, NLRP3, NOD1, NOD2, TLR2, TLR3, TLR4, TLR5, TLR7, TLR9
